Paper: PMC12121429
Source: Rummagene, which extracts columns of genes from supplementary tables. Genes are given as human symbols even where the study used another organism, and not in the table's order.

Column: main.nxml-Table_1-Specificity
Genes (9): CD4 CD8A DPP4 IL2 IL22 KLRB1 NCAM1 TNF TNFSF8
